Paper: PMC11678473
Source: Rummagene, which extracts columns of genes from supplementary tables. Genes are given as human symbols even where the study used another organism, and not in the table's order.

Column: ijms-25-13260.nxml-Table_2-Protein_Symbol_a
Genes (56): AP2B1, APOA4, APOB, APOC2, APOE, APOH, BECN1, C1QC, CADM2, CCL14, CCL2, CCL23, CCL28, CCL8, CD44, CLN5, CNDP1, CRP, CSF1, DCD, ENPP2, EPHA4, FGF19, FGFR2, IL16, IL17A, IL1B, IL4, IL6, KITLG, KLKB1, LAMP1, LAMP2, LDHB, LSAMP, MRS2, NEFL, NGF, NPTX2, NPY, OMD, PARK7, PCSK1, POTEE, QSOX1, SCG2, SCUBE1, SERPINF1, SLC25A6, SV2A, TGFA, TGFB1, TNF, UCHL1, VEGFA, VGF
